Gene lists read by software from the paper's tables and supplementary files (Rummagene). Names were converted to human gene symbols, whatever the organism studied; row order is not kept.

Genes (20): CCL2 CCL20 CCL26 CD27 CXCL6 CXCL8 FAS IFNGR1 IL10 IL18R1 IL18RAP IL1A IL1B IL1RAP IL2RA IL6 IL6ST INHBE TNFRSF13C TNFSF10
Column: 12885_2023_Article_11585.nxml--Gene_name
Caption: cells with atovaquone and performed RNA transcriptome sequencing to determine changes in cytokines (Table **2**)  The changes of cytokines in SW480 cells treated with Atovaquone were analyzed by RNA-seq analysisAtovaquone treated vs. ControlINHBECCL20CCL2CXCL8TNFSF10IL2RACD27IL1BCXCL6IL18R1IL6IL6STFASIFNGR1IL10CCL26IL1AIL1RAPIL18RAPTNFRSF13C

Paper: PMC10629062
